Source: Rummagene, which extracts columns of genes from supplementary tables. Genes are given as human symbols even where the study used another organism, and not in the table's order.

Genes (114): SERPINI1, FOSL1, MARCHF4, LY6K, GNB4, MRAS, ALDH1A3, TSPAN14, EMP1, IL11, ARRDC3, STAT4, EPB41L4A, FAM107B, KMT5B, HRH1, CDC14B, TES, STAMBPL1, CBX4, ZNF644, PDLIM5, KIAA0319, CXCL5, BOLA2, SIRT3, BCAS1, MCL1, MS4A8, HMOX1, SFRP4, ATP10D, ANK3, BMPER, NUPR1, CCN2, THBD, UBASH3B, CFL1, CA8, ARSJ, PDP1, F2RL1, TM4SF20, LGSN, KLHL22, MEGF9, DUSP4, ZEB2, EOMES, SVIL, MROH1, RIC8B, KLHL9, FGB, CXCL3, TCF7L2, CREBRF, FGFR3, RIOK3, CYP4F3, ST8SIA4, BCL2A1, CADM1, NCEH1, OSGIN1, SMURF2, SPANXB1, FOS, NIT1, HAS2, NKX3-1, DUSP6, PODXL, RBM24, IGFBP1, CCN1, PHLDA1, PHLDA2, GPSM1, SH2B3, CDCP1, SNAPC1, DAPK1, HAS3, CXCL8, BAG5, FGA, FOXQ1, TNFRSF19, SPRY2, PAQR5, FKBP9, PTGR3, CLMP, GREM1, TMEM158, ANKRD1, CFH, LRRFIP1, TIPARP, RAD18, SERPINE1, FGG, FAT4, MTUS1, EGR1, KRR1, TFPI2, PCDH9, JUN, SECISBP2L, STC1, COL4A4
Column: pone.0176947.s005.xlsx-12hpi_1_5fold_DEG-Gene_Symbol
Caption: The complete list of DE genes with ≥1.5 fold-change at 12 hpi.DE genes were generated by Transcriptome Analysis Console v2.0. p-values obtained from One-Way Between-Subject ANOVA (unpaired).(XLSX)  Click here for additional data file

Genes (838): BLTP3B, AQP3, ERBB3, PBX1, AGRP, CHPF, RHOB, AP1S2, INA, USP53, LIMA1, CEACAM1, SMURF2, RAB11FIP1, STYXL1, CDK18, CADM1, TSC22D3, HGS, WDR86, SLC25A37, VPS50, LRRC49, ALS2, WIPF1, PROS1, SECISBP2L, TP73, MCRS1, DTNB, B3GAT2, ADRA1A, NUDT16, ASPDH, SLC25A43, SIRT6, ITGA2, P2RX6, RALY, RTL8B, PCDHB6, CNOT10, F7, CFAP65, STAT4, TECPR2, TOE1, MOCS1, B4GALNT1, COL4A4, STAMBPL1, F3, DNMBP, ATP1B1, KLHL9, ZEB2, GATA2, SPP1, VARS1, ELP1, VCAN, HAS3, STAR, FZD4, GCSH, NHS, ATP2A3, EIF5, PLP1, UBASH3B, FOXO1, PPP1R14D, ST8SIA4, LY6K, JCAD, RBM24, EPCAM, LTBP1, CXCL1, ZNF440, TMC5, SESN2, ITGAX, RAB40B, FLRT3, SOBP, BCL6, RARB, ABHD5, DUSP4, GFUS, ZNF674, ERCC3, INO80D, TIMM8A, RGL1, IL6ST, RING1, ALPK3, MEGF9, KIAA0586, CDK12, RIC8B, PVRIG, CNOT1, EMP1, RASAL3, FMN1, SECTM1, SNAPC1, GPRIN3, ATP6V1C2, GNAI2, BMP6, RPL36, GCH1, TLCD5, MRAS, FGFR1OP2, PHF20L1, IFIT2, PRLR, NOL6, SETBP1, MAFF, ZNF275, CNST, CDC14B, IP6K2, DNAJC30, SLMAP, RSBN1, BCL2A1, STAU1, OR5W2, GTF3C1, RNGTT, ZNF324B, CCL20, CCDC6, CTH, BRI3, KRTAP13-4, KRR1, GADD45B, PODXL, HOMER1, TMCO4, VLDLR, MED6, GARIN2, AKR1C1, RAB11FIP2, OR8D1, GANAB, GLI3, PLVAP, C2orf72, PEG3, HRH1, IMP3, RNF145, EREG, RGR, LTB, GPR52, SIPA1L2, IER2, AGT, TIPARP, COXFA4L3, ALCAM, DYNC1LI2, CDH1, CCN2, LDB1, CPLX2, SNTG2, ATP8B1, H2AC11, DPY19L3, RRN3, CCDC63, CAST, IGFBP1, DUSP22, UPP1, CLPTM1, HACD1, BCR, HECW1, RAD18, COTL1, CFL1, NSD1, PHLDA1, PIGR, OLFM2, BCAS1, RASAL2, DNAJC3, ITGAL, PGM2L1, ARB2A, JMJD7, JMJD4, LBH, SPRR2F, FOSL1, FZD5, PDGFD, LDAF1, CLVS1, ABCG8, SPRY2, LRIG1, CXCL5, SIGIRR, TUBE1, SMARCE1, ATG3, PHF12, AIFM3, NR1D2, CRIM1, PSTPIP2, C19orf73, C21orf58, ACSF2, PLAUR, ADAM12, NMT2, TCF12, ODF2, LIPK, GGCX, SPOPL, NRG1, BTN3A1, MMP19, ASTN2, PTGR3, LAMB3, HMGA1, CNOT6L, C22orf42, BTBD3, NUDT8, AXL, EIF4E2, CP, ABCB9, ARFGAP1, TRIM69, CSK, FAM131A, POSTN, ARRDC3, PLEKHH2, MAP4K5, ALDH3A1, IRF2BP2, TMEM158, COL4A3, CWF19L2, XBP1, AGFG1, RSPH14, RIT1, DAPK1, CAPN12, HGD, EFR3B, MBD1, CGRRF1, ZNF514, NDUFS1, MTUS1, ERI2, ALOX5, GPHRA, SLCO1B1, EVPLL, LAIR1, GLI2, TOX3, ABHD10, CIMAP1D, FOS, CCNDBP1, XPNPEP2, PLEKHO2, SLC7A4, CDS1, PRP4K, MAP7, TP53I11, LSP1, SLC40A1, RAB18, PDE3B, TTYH1, TSPAN14, CDCP1, RIOK3, ARL6, PPIL2, MAP9, PCGF5, ARHGDIA, CDHR1, CYP4F3, PATJ, F2RL1, WSB1, GULP1, PSME3, NAV3, ZNF304, ARHGEF9, PLGLB1, PFAS, WDR62, KCNH7, PLXND1, PTPRK, NFIA, MT-ND1, KATNB1, ST6GALNAC5, MEF2A, NHSL1, ANKRD50, LAMP2, SH3BP2, CCDC85B, STXBP6, NBEA, NFIB, ZBTB4, VASH2, DBNDD2, ZFP91, LRRC8B, NUPR1, PMAIP1, FGL1, PCDH9, HPS1, BOLA2, BCL2L11, ZBTB43, SFRP4, ZNF484, UGGT2, TMEM156, SENP2, SRRT, NOCT, NOTUM, ETS1, IGSF11, ARSJ, RNF212, FAT4, TBXT, ARHGAP20, FMO5, OR6C2, PCBP2, SHISA5, HLA-F, FGFR3, SLC35A3, GPSM1, KRT4, RPS6KA3, HBQ1, TP53INP1, KDSR, PHLDB2, ZNF148, NR4A3, BCKDK, GEMIN4, GNB4, NKX3-1, TFR2, CLEC11A, IRF9, FAM107B, BAIAP2, MATN3, APLP1, TPK1, FSCN1, GPR162, AMIGO2, FAM114A1, KMT5B, AREG, ZNF791, ANKRD1, BNIPL, HMOX1, RFX4, COPS7A, POLK, MARVELD3, SLC7A7, NAB1, SRM, SPANXB1, DUSP1, TES, OR52D1, EXD1, FOXM1, SRR, SLC16A13, CARD6, EIF2B3, FUT6, ALDH1A3, CARMIL3, ZBTB7B, POLA2, PDE11A, TMEM106B, MBNL1, TAC3, ITPR1, TRAPPC9, CPT1C, CD70, CD47, KIAA0319, OGDH, RETREG1, KITLG, PTK6, MPPE1, C8orf34, NMUR1, UBXN4, LIPH, APOH, NUDCD3, VEGFA, MYEOV, ZBED1, DOT1L, TNFRSF19, GPR37, TF, DCST1, PAQR5, ALPL, PALM2AKAP2, MCOLN3, LRRK2, ITPRID2, SLC22A3, ST6GALNAC4, MRPL38, PPM1B, TPD52L1, GNG4, SEC24D, DBR1, LTB4R, NALF2, HTR3E, SOCS2, TPTE2, BTBD7, CFH, TNFRSF21, SVIL, TP53BP1, AGR2, DRAP1, SNX19, SLC16A2, NUP62, TCF7L2, MPP2, SERPINE1, FBLN7, CCL2, SKIL, EXOSC3, GMFB, PLCH1, AKT1S1, JCHAIN, ARHGAP26, RAP1GAP, SLK, MICAL2, CLDN1, FGD2, ZNF644, DCXR, NBPF4, KHSRP, DST, ETFDH, ZBTB1, RIC1, NAB2, SERPINB9, PDE3A, BRD4, MMP7, TNFRSF10D, RND1, PTGS2, CAPNS1, DUX1, EIF5A, LRRIQ3, BCCIP, H4C1, GPR148, SPIN1, FAABTP, NMUR2, CYP46A1, PRR15, IL17RC, SOCS3, DUSP6, KCNMA1, PPP1R3B, ERICH1, FHL1, STC1, HNMT, SYNPO2, CROT, ARFIP1, PRDM1, VCPIP1, SLC32A1, RTN4, HECTD2, ZNF527, RNF24, REL, MRTO4, ZBED4, ANKRD2, PDCD1, HBEGF, ZFYVE28, CDADC1, PBLD, BMPER, PPFIBP2, SLC19A3, GHRHR, IL23A, ERCC6L, ZNF843, HLA-DMB, KLHL24, CKAP2, TDO2, LRRFIP1, PELI2, SAV1, C3orf52, OGA, IL11, TRA2A, PPP5C, TFPI2, ARL13B, NCEH1, FOSL2, DBP, SLIT1, LIN54, CD4, ADGRB2, TMEM165, TUBB, CNTF, CREB1, RECQL5, BLTP2, CXCL3, SPRY4, ZNF555, ITSN1, ZNF507, EGR1, FOXR2, UBAP2, CIROZ, PEX10, SMOX, SYT7, HMMR, PDXK, FOXQ1, EIF2AK1, ARHGAP29, RCBTB1, GMPPA, CFAP184, PIM1, SH3BGRL3, SMOC1, HEPHL1, SDC4, HAS2, ZNF292, CCDC18, GPRC5A, BAG5, HELQ, CYP2A6, RIOK1, DPF1, RBM14, HOOK3, ETV4, SIRT3, FGA, SCFD2, ABCB5, TM4SF20, SLCO1B3, HNRNPUL1, STC2, RPS6KA4, RNASE4, CA8, RHBDF2, ADAR, DNAI1, HERPUD1, ALG11, EOMES, GALNT4, UTY, WNT3A, TAF1A, KLF5, TFPI, EPHA2, BSND, KLHL28, TRPM2, ADRM1, IGFBP3, TYW3, HECA, PGAM5, SUSD2, TLCD4, SFT2D3, FCN2, ZC3H7A, NAP1L2, RFX2, RHPN2, GPR78, ATXN3, NEXN, SARDH, IFNGR1, SOX2, SERPINB8, TNFAIP3, MAGEA9, THRB, TRAF3, ZNF836, ABHD18, SRRM4, KCNK5, RHOBTB3, MMAB, PRSS3, ITFG2, SMAD5, DLX4, PTCD3, ACOX2, ZNF839, KIF22, SHROOM3, MAZ, EHF, PDE8B, ST6GAL2, ANK3, TJP2, HHIPL1, QPCT, DDIT3, SLC23A1, TRAIP, KCTD9, RASGRP3, MAP3K20, RARRES1, TRIM28, CD58, ANK2, ISM2, MOGAT3, TOGARAM1, ANKRD12, MAX, SEMA3C, ZC3H12C, KCTD2, FGG, GATAD1, PCSK9, PDLIM5, FGB, ZNF182, CITED2, MCRIP2, STMN3, GREM1, SLC39A1, RPA4, TLE4, LGSN, SAMD11, CDH17, EPS8L1, NIT1, CBX4, SPAG6, TMEM80, MYCBPAP, GNPTAB, SERPINI1, PREX1, CNTN1, SCG5, SLPI, ANKH, ID4, YPEL3, HNRNPM, CFAP263, SURF2, FCHO1, GPC6, PAGE4, PSPH, INSIG1, PLOD2, TRIM10, ARID5B, ERLIN2, FKBP9, PDP1, NUFIP2, PM20D2, SH2B3, ADD2, MEI1, BMERB1, OAS1, PPIC, KLHL22, PYCR1, CACNA2D4, XPR1, MAGT1, ITGA5, ELK3, MRPL17, VGF, TOX2, CDK9, THBD, BLTP1, COX6B2, ISL2, TNNC2, H1-10, MADCAM1, EPB41L4A, BTBD9, LOXHD1, DDX41, LNPK, EIF4EBP1, FBXL6, ID2, FAM151B, LGALS8, INSL4, VARS2, OSGIN1, HNF4G, PHLDA2, NUP214, TNFRSF1A, GORASP1, DBF4B, PPIF, KDM4C, CAPN5, GPR153, MANSC1, RNF144B, NFATC2IP, RFWD3, ERMAP, CCN1, GRM6, IL16, ANXA13, SGCA, POLR1B, ABCG1, JUN, HAGHL, DYNLRB1, ATP10D, CFDP1, NPC2, RAD52, CXCL2, MCL1, DUSP9, SARM1
Column: pone.0176947.s008.xlsx-venn_result14417_all_time_point-elements
Caption: points as in Fig 3D (the complete list of overlap genes is presented in **S5 Table**)  The complete list of overlap genes with ≥1.5 fold-change.The overlaps of DE genes have been revealed across all-time points using Venn diagrams.(XLSX)  Click here for additional data file

Genes (345): TAF1A, FAM114A1, CERS1, RASAL3, CXCL1, LIN54, PRDM1, WDR86, UGGT2, JCHAIN, C3orf52, FZD4, TECPR2, CARMIL3, CRIM1, EFCAB12, MAFF, CCL2, F3, TPK1, ERICH1, OLFM2, PRLR, SERPINB8, ITPR1, ELP1, ZNF839, DCST1, DPF1, CACNA2D4, SKIL, EXD1, STC1, SIPA1L2, TRIM10, TP73, DNAI1, ETFDH, NAB2, ERI2, SLC25A37, RPA4, OR5W2, KIAA0586, CDS1, SOBP, LAMP5, PALM2AKAP2, EPHA2, SLC16A13, CDK9, SRRM4, FOXR2, GPR52, MAP4K5, BSND, PCDH9, ZNF836, TRAIP, ERMAP, MARVELD3, FGD2, ZBED4, HHIPL1, SOX2, NALF2, HBEGF, ZNF843, FAABTP, ALPK3, HELQ, CDK12, ALS2, MPP2, TMEM158, IGFBP1, PIM1, FAM131A, OAS1, CD58, ARHGEF9, RIOK1, EVA1C, PLEKHO2, CD4, RFX4, P2RX6, CYP2A6, ATP6V1C2, VPS50, KCTD9, NAB1, MAGEA9, LRIG1, C8orf34, PLVAP, FOXQ1, RHOB, EIF4E2, ELK3, FBLN7, CXCL3, BTBD9, AREG, ITGAL, MMP19, GARIN2, ZBTB7B, OR8D1, PBX1, CNTF, MCL1, SLC7A4, NRG1, VEGFA, GRM6, IL17RC, VCPIP1, HECA, KRTAP13-4, KCNH7, ALG11, GPR78, DBR1, GEMIN4, AGRP, CCNDBP1, PLXND1, CCDC63, NOTUM, CCL20, NHS, PM20D2, ARHGAP29, RHPN2, TCF12, NMUR2, LOXHD1, RTL8B, SMARCE1, LTB, SDC4, EMP1, ARHGAP26, CFAP184, MARCHF4, UBASH3B, ZNF791, DPY19L3, KCNK5, F7, HOMER1, ZNF507, ARFGAP1, CA8, DNMBP, ARFIP1, SLC16A2, PSTPIP2, RSBN1, GPR148, AP1S2, C22orf42, GMFB, CAPN12, EXOSC3, GCSH, WDR62, PVRIG, LRRK2, PDE3B, CFAP65, NAV3, RECQL5, ITGA2, FOXM1, PLAUR, GCH1, TMCO4, PTGS2, SOCS3, NPC2, PPP1R14D, ATG3, MAX, RGL1, LRRIQ3, SEC24D, ANKRD12, PATJ, GPR162, HNMT, ETV4, SFRP4, SPAG6, FAM151B, BCL2A1, TFPI2, RARRES1, AIFM3, HAS3, ABCB5, FOSL2, THBD, MOB3C, PPIL2, RNF24, NUDT16, SAV1, OR6C2, AGT, SLC9B2, NOCT, ITPRID2, SECTM1, GHRHR, PLCH1, CACFD1, PPFIBP2, CLPTM1, BTN3A1, EVPLL, RAB11FIP1, TRIM69, PDLIM5, PHLDB2, SPRR2F, FAM221B, ALOX5, F2RL1, EFR3B, FUT6, IER2, PDP1, GLI3, DUSP4, CFAP263, ERBB3, KRR1, ID4, PLP1, PHLDA2, SYNPO2, SENP2, GPRC5A, ABHD5, CLDN1, TNNC2, CXCL5, ABCB9, RNF212, JADE3, NMUR1, SERPINB9, HECTD2, SLCO1B1, DBNDD2, HGS, EREG, SPRY4, ETS1, ZC3H12C, TOGARAM1, FLRT3, TBXT, TTYH1, PREX1, CXCL2, WIPF1, MYCBPAP, ZNF484, MMP7, RGR, ABCG1, PDCD1, BLTP2, ITGA5, LSP1, SIRT6, TMEM80, SMOX, MMAB, DUSP6, MAP9, ADD2, IGSF11, KDM4C, ZNF644, RING1, RHBDF2, BNIPL, CXCL8, H4C1, IL11, SNX19, PAGE4, TMEM156, MADCAM1, MTUS1, INSIG1, STXBP6, NEXN, H2AC11, BAIAP2, RASAL2, FOSL1, ATP2A3, NR4A3, FOXO1, NFATC2IP, JCAD, DUSP22, SPRY2, SMURF2, HTR3E, IL16, KDSR, CCDC170, TAC3, TRAPPC9, NREP, KMT2B, TNFRSF21, SYT7, IL23A, RBM24, ARL6, GNB4, TNFRSF10D, NCMAP, ALPL, MCU, ABCG8, HEPHL1, POSTN, MOGAT3, DUX1, TDO2, SOWAHC, MOCS1, CKAP2, ISM2, KHSRP, SETBP1, TNFAIP3
Column: pone.0176947.s004.xlsx-6hpi_1_5fold_gene_list-Gene_Symbol
Caption: substantially at 48 hpi (Fig 3B). Complete list of DE genes are provided in **S1**  The complete list of DE genes with ≥1.5 fold-change at 6 hpi.DE genes were generated by Transcriptome Analysis Console v2.0. p-values obtained from One-Way Between-Subject ANOVA (unpaired).(XLSX)  Click here for additional data file

Genes (119): ANKRD1, PEG3, KITLG, SPANXB1, ZNF304, NAP1L2, SLC40A1, INSL4, FCN2, FGA, UBASH3B, FGL1, FOSL1, SMURF2, GGCX, TP53I11, PLEKHH2, AQP3, CFAP65, CCDC186, MCOLN3, MAFF, CNTN1, PCDHB6, B3GAT2, CROT, CDH17, ARL13B, SPOPL, ACKR3, ALDH1A3, IFIT2, CAPN5, TFPI2, UBAP2, ACSF2, PROS1, STMN3, PPIC, APOH, HLA-DMB, MAGT1, QPCT, EGR1, HMGA1, CPT1C, CARD6, LY6K, GPHRA, FGG, RND1, PHF12, ARB2A, SLC23A1, CDK18, RNASE4, TMEM158, RFX2, HPS1, RARB, C21orf58, EPCAM, COA3, PIGR, HLA-F, ID2, STAR, SOCS2, IFNGR1, C2orf72, ST8SIA4, AXL, HGD, ST6GALNAC5, BMP6, FOS, ZNF527, AGR2, PLAUR, ANXA13, TM4SF20, ADRA1A, LGSN, EHF, ERICH5, SLC32A1, LIPH, ZNF275, MARCHF4, CP, CHPF, POMK, SLC51B, CFH, PTCD3, DUSP6, GALNT4, TP53INP1, ANK3, GPRC5A, JUN, RAP1GAP, FGB, DUSP1, BCAS1, CD70, PRR15, ZFP91, TPD52L1, HNF4G, MAP7, CDHR1, SFRP4, TPTE2, MEI1, SGCA, NBEA, TJP2, SMOX
Column: pone.0176947.s006.xlsx-24hpi_1_5fold_DEG-Gene_Symbol
Caption: The complete list of DE genes with ≥1.5 fold-change at 24 hpi.DE genes were generated by Transcriptome Analysis Console v2.0. p-values obtained from One-Way Between-Subject ANOVA (unpaired).(XLSX)  Click here for additional data file

Genes (435): SPIN1, FGFR1OP2, NUDCD3, ALDH1A3, H1-10, RIT1, ASTN2, TRAF3, DNAJC3, NUP214, GTF3C1, ZNF324B, TUBB, NUTM2F, PPIL2, ALCAM, MRPL38, BCL6, SMAD5, PGAM5, RNF145, CIMAP1D, MCRS1, HGD, GMPPA, ZC3H7A, HLA-DMB, DST, MARCHF6, CCN2, MSANTD4, LIMA1, PHLDA2, VASH2, TOE1, PYCR1, LTB4R, GANAB, GADD45B, RAB40B, MAP7, RPL36, CYP4F3, PRSS3, LRRC8B, TLE4, CNOT1, COX6B2, ERLIN2, IGFBP3, ARHGAP20, RAD52, GULP1, ERCC6L, NR1D2, SRM, PGM2L1, GCH1, STAU1, RHOBTB3, GPC6, OR52D1, VCAN, COL4A4, ZHX1-C8orf76, IP6K2, RTN4, SFT2D3, PPIF, YPEL3, TOX2, DTNB, ALDH3A1, LTBP1, XPNPEP2, F2RL1, TF, TUBE1, SLC39A1, HAGHL, UBXN4, FSCN1, CCDC18, PFAS, ATP1B1, PDE3A, ANKH, TMEM165, HMMR, ANKRD2, IL6ST, ZBTB43, CSK, RBM48, AJUBA, PBLD, EIF2AK1, CEACAM1, DBF4B, PAQR5, RETREG1, CFDP1, TNFRSF1A, ZBTB4, KIF22, CNST, DYNC1LI2, BCKDK, RALY, ZNF440, NUPR1, PHF20L1, ASPDH, DRAP1, SLIT1, APOH, TMEM106B, FGB, HOOK3, NDUFS1, SERPINE1, ADGRB2, CDH1, KRT4, TYW3, SLPI, XBP1, ATP8B1, GPR37, MRTO4, SOCS2, CNOT10, MAP3K20, SMOC1, TP53BP1, ERCC3, RCBTB1, TP53INP1, STC2, VARS2, CAST, DDIT3, LNPK, CPLX2, SNTG2, EIF5A, SARDH, INA, ARID5B, GNAI2, MADCAM1, ZNF292, KCTD2, NBEA, SLCO1B3, CITED2, OGA, MCRIP2, ABHD18, PPP5C, KLHL24, NBPF4, SLC19A3, CLVS1, WNT3A, GPRIN3, GFUS, ST6GALNAC4, CACFD1, TIMM8A, JMJD4, HECW1, HBQ1, PDE11A, KCNMA1, NAB1, IRF2BP2, CGRRF1, MCOLN3, SH3BP2, BLTP1, ABHD10, NUFIP2, TFR2, SPP1, PELI2, UTY, CXCL3, ADAR, ZNF514, APLP1, COXFA4L3, HNRNPUL1, FMN1, AGFG1, ITSN1, VGF, UFL1, SSU72L6, HERPUD1, LGALS8, PLOD2, CAPNS1, EIF4EBP1, RAB18, NMT2, LAMB3, SLMAP, TRPM2, MYEOV, SUSD2, GATA2, C19orf73, FZD5, IMP3, CDH17, ADRM1, PDGFD, SLC7A7, PMAIP1, OGDH, SHISA5, ST6GAL2, BCR, RPS6KA3, MAZ, KATNB1, RGCC, GATAD1, SESN2, GALNT4, QPCT, BRI3, RAB11FIP2, LGSN, POLA2, CDADC1, ISL2, CLMP, ZNF555, SLC23A1, GNG4, HACD1, BMERB1, PRP4K, PPM1B, MRPL17, JMJD7, IGFBP1, ZNF148, LAMP2, TLCD4, EIF5, GPRC5A, CTSV, ODF2, FMO5, DBP, ZBED1, RRN3, CLEC11A, TMC5, SHROOM3, PTGS2, PBX1, SPX, SLC25A43, SARM1, PCGF5, ANXA13, NFIB, AKT1S1, GLI2, MBD1, RIC1, ZNF182, SOX2, AMIGO2, ZNF674, NFIA, PCSK9, LIPK, B4GALNT1, FGA, TM4SF20, SCFD2, MEF2A, BLTP3B, ZFYVE28, PTPRK, BRD4, SLC35A3, SURF2, RNGTT, COL4A3, FGG, NSD1, CFH, NUDT8, MANSC1, TMEM158, ACOX2, GREM1, DCXR, CTH, BTBD7, JADE1, CNOT6L, STYXL1, BMP6, MARCHF4, SLC22A3, LDLRAD4, CWF19L2, RGL1, SEMA3C, VLDLR, POLR1B, RFWD3, USP53, MT-ND1, FCHO1, CFL1, PSPH, ACKR3, SIGIRR, TOX3, SLK, REL, KLHL28, RPS6KA4, NOL6, DUSP9, RND1, PDE8B, LAIR1, ARHGDIA, CD47, LRRC49, RSPH14, TRA2A, FHL1, TJP2, RASGRP3, PPP1R3B, ADAM12, RNASE4, FLRT3, MICAL2, LDB1, MATN3, NKX3-1, CCDC6, CIROZ, BCCIP, WSB1, CP, INO80D, DNAJC30, PCBP2, DOT1L, GPR153, AKR1C1, COPS7A, VARS1, DDX41, LBH, HNRNPM, UPP1, DYNLRB1, SRR, NHSL1, NUP62, ST8SIA4, TRIM28, ANK3, SLC40A1, COTL1, CREBRF, POLK, THRB, RARRES1, KLF5, SAMD11, TSC22D3, BCL2L11, FGL1, UBASH3B, SLC51B, RBM14, RNF144B, EGR1, MBNL1, DLX4, PTK6, CNTN1, VEGFA, LDAF1, ITFG2, SCG5, PTBP3, ZBTB1, IRF9, ATXN3, MED6, PDXK, FBXL6, ITGAX, GNPTAB, IFIT2, EPS8L1, PROS1, HNF4G, CREB1, ANK2, ZBTB7B, BCAS1, MPPE1, PLEKHH2, PLGLB1, CCDC85B, SH3BGRL3, GORASP1, BTBD3, SPANXB1, ANKRD50, CYP46A1, SRRT, TFPI, XPR1, TLCD5, EIF2B3, PSME3, PEX10, KIAA0319
Column: pone.0176947.s007.xlsx-48hpi_1_5fold_6arrays_DEG-Gene_Symbol
Caption: substantially at 48 hpi (Fig 3B). Complete list of DE genes are provided in S1–**S4**  The complete list of DE genes with ≥1.5 fold-change at 48 hpi.DE genes were generated by Transcriptome Analysis Console v2.0. p-values obtained from One-Way Between-Subject ANOVA (unpaired).(XLSX)  Click here for additional data file

Paper: PMC5448745
